Paper: PMC8052639
Gene lists read by software from the paper's tables and supplementary files (Rummagene). Names were converted to human gene symbols, whatever the organism studied; row order is not kept.

Column: 12890_2021_Article_1490.nxml--ntrk
Caption: The TRK family of receptor tyrosine kinases are encoded by NTRK1, NTRK**2**  Overview of the detected NTRK gene fusions in lung cancersNTRK1MPRIPCD74SQSTM1IRF2BP2TPRNTRK2NTRK3Neuroendocrine carcinoma [13]
Genes (8): CD74, IRF2BP2, MPRIP, NTRK1, NTRK2, NTRK3, SQSTM1, TPR
